Paper: PMC9502366
Source: Rummagene, which extracts columns of genes from supplementary tables. Genes are given as human symbols even where the study used another organism, and not in the table's order.

Column: vaccines-10-01442.nxml--Alternate_ID
Caption: [15,16], which were negative, except for a small amount of PLA2R in one sample (**Table 1**)  Laser microdissection mass spectrometry analysis of glomeruli of this patient and glomeruli from the 1 h renal biopsy after renal transplantation as controlSDPKRT24KRT78JUPKRT73HRNRKRT23DSG1CALML5FABP5LGALS7CSTAPKP1SERPINTGM3FLG2ARG1C3KRT6AKRT16KRT1KRT9VIMACTG1ACTN4MYH9TUBBLAMA5H2BC14HSPG2VCLNPHS2PODXLPLA2R1THSD7AEXT1/2NELL1Sema 3BPCDH7HTRA1
Genes (36): NELL1, THSD7A, DSG1, ARG1, CALML5, JUP, ACTN4, PLA2R1, KRT24, ACTG1, FLG2, HSPG2, H2BC14, MYH9, LAMA5, PKP1, CSTA, LGALS7, TUBB, KRT1, KRT78, KRT6A, HRNR, KRT23, HTRA1, TGM3, PODXL, VCL, KRT73, FABP5, NPHS2, VIM, KRT16, KRT9, C3, PCDH7
